Paper: PMC7848703 (part 2 of 2)
Source: Rummagene, which extracts columns of genes from supplementary tables. Genes are given as human symbols even where the study used another organism, and not in the table's order.

Column: pnas.2021836118.sd04.xlsx-13_5_WT_miPias1_3_vs_miSafe-Upstream_Regulator
Genes (1325): SREBF1 PRKAA1 CCL3L3 FOXA2 EIF4E PLP1 IL6R VENTX GAPDH EPHB1 NOS2 GPX1 MAPK8 MYD88 FZD9 PIWIL4 POU3F1 NDST1 CEBPD CRY2 STAT5A PRKCA PLN BCL2L11 SP3 ATG7 ACKR1 GNB5 ATF2 IL15 NPC1 FAS NQO1 CD40LG RNASEH2B RAP1B GFAP FEV HDAC6 MAPK1 CXCL5 ADRA1D DDX3X PDPK1 TNFSF10 TAL1 DRD1 CNR2 FMR1 ITGA3 NOTCH1 PRDM1 MSR1 UFD1 LECT2 MYOC IRAK1 ID1 CEBPA PARP9 SIRT2 HLX NFATC3 SHARPIN MAP2K4 TIMP1 FEM1A TGFB1 NDRG1 ID3 INSIG1 CAMK4 NR2E1 ATIC SLC7A2 CD14 RUNX1 PRF1 CTF1 IKZF1 LMNB1 NEDD9 ESR2 CSF1R IFNB1 PRKCD MAP2K6 ENG IL19 LIPE PTK2B PIK3R2 SOX4 CLEC2D TYK2 RETNLB TLR2 TNFSF12 FGF19 ISL1 SLC9A3 LPIN1 CD40 MYC NFE2L2 NTRK2 NR5A2 LGALS3 IRF9 LIF ATAD2 COL4A3 RHO STK4 ITGB3 SOCS1 CDKN2A BMPR2 CBFB CLEC4M MAP2K3 ARID3B NFIC INSR RFXANK FGFR1 PPIF NR1H2 BSG KIF1B CYP2E1 CCK RORA HSPG2 CXCR3 ERBB2 PLAUR SIRPA AXIN1 IFNA8 LBP YY1 NFKBIB RNASE2 CYP27A1 FLT3LG MYBL2 ARL5B IFNL1 AATF MBP PPP2R2A HNRNPA1 PDE3B VIP RPL13A EGFR STAB1 GDNF CYP4F2 AP3B1 RELB IFIH1 SAA1 IFNA21 FDPS FOSL1 ATP1A1 RUNX2 CCR5 DPH1 LHX5 CORT S100A4 HIPK2 EOMES REM2 TNFRSF12A BTRC ANGPT2 CERS5 CAMP PCBP2 C3AR1 TCF7 PARG CCAR1 LTBR CTSS FGFR4 IFNL3 PLAT CTSB PCSK1 CYP7A1 HDAC2 CXCL3 ORMDL3 AGT TSC1 DHCR7 STK11 LMO4 COL18A1 DSP DCTN4 PURA NLRX1 SPDEF HOXA10 ZFHX3 CD244 FOXL2 PLG WNT1 RB1CC1 GNLY KRT10 RAF1 JUNB TENM1 PCYT1A CARD9 MECP2 NTRK1 ASCL1 DIO2 OBP2B FABP2 NET1 TP73 TYROBP FGFR3 IL15RA EGLN1 IL5 CTLA4 IL21 IRF6 SCARB1 COL1A2 CTNNB1 IL9 SBDS STAT2 PPP1R14B CD5 ZNF217 TREX1 RALGDS CHMP2B BNIP3L NCR1 RETN NR4A1 ANXA1 RDH8 CAT IFNA17 KLF8 SS18 RXRA DCN TNFRSF1A PELI1 EDN3 MBTPS1 ABCG1 LCN2 INS FOXO1 JUN FCER1A GNAI3 IHH ATXN3 SATB1 IDO1 MAP3K5 SEMA7A FAM3B FOXO3 SMYD5 CRP MAPK3 NBEAL2 EGF GTF2I OSBPL8 GLI2 PDLIM2 RUNX3 KDM5A PIK3R1 AVP FEZF2 BACH1 MYRF FGF18 UBE2D3 B2M HDAC3 PRKCG NEUROG1 CNTF IL4 DMP1 OSCAR CHRNA7 SMAD3 ERG CCR1 FCGR1A LSS S100A8 WT1 MEF2C MXD4 CDKN2C CHUK TLE1 FGF21 TRADD POU2F1 VCAM1 SAG DNMT3A ITGB4 BCL2A1 BMP4 SLC6A4 AKT1 TCF3 SUPT16H RNASEH2A SSRP1 SPP1 SOX11 GATA1 SIRT1 RHOA CSF3 CEBPE MPZ CRY1 ZFP36 ADRA1B ARHGAP21 AGER ITGA9 PGF ETS1 POU4F1 FHL2 MAPK12 EIF3E TGFB2 KDM6B BDNF TLR5 IL1B KLF3 MAPT CLEC7A PDE4B KL LIMS2 CXCL8 PRKD1 TRIL IKBKE CD44 PTP4A1 ZNF202 BRD2 EGR2 TRIM24 ABCC1 CRH DTNA SOD2 MUC1 GRIN1 TWIST2 PRKAG3 PCDH11Y PLSCR1 UCHL1 SNAI1 IGFBP3 DUSP1 TNFSF14 DLX2 CD38 IGF1R AQP3 PRMT1 ZNF281 GAB2 SELPLG ADORA3 NKX2-1 FFAR3 FCGR2A IL1A SOS1 SPIB PPP2R5B CCND1 SELL GJC1 HIC1 IL27RA FGR TCF7L2 IGF2BP1 EPOR ZBTB16 LEPR IRF7 LRP8 GRIN2B NGF MMP13 CAMKK2 GNB1 ABCB4 XBP1 SOX10 TAC1 STAT6 PTH1R EIF2AK4 SMAD4 HRG TP53 CREBBP NFATC1 IL33 SPHK2 ZFP36L2 AKR1B1 BSCL2 PSMD4 NPLOC4 SMAD7 VEGFC SETD7 CDK9 MST1R IL22 IL10 ATP6AP2 GLS TWIST1 CHRM4 PLIN2 SPI1 AGTR1 MGP GNRH1 ERBB3 WIF1 PLCL1 RIPK2 CCL22 BMP2 NSD2 ADRA2B PDX1 TBXT PTGER4 GHRL RNASE1 PTEN ID4 EDN1 TRAF6 PLA2G2A TNFRSF1B ILK PTPN22 AGAP2 BLVRA PLAG1 PTHLH ADAM15 RAC1 SMAD2 IL18R1 IRF5 NRG2 CNR1 KLHL2 ADAM8 NRTN IKZF2 STAT1 ITGA5 APBB1 RPSA NPBWR1 FGF7 NLRP12 TBP TAF4B MAVS GATA4 IFNA10 IRS2 NPAS4 KLF2 HSP90AA1 ULK4 VAV1 ALDH1A2 CREM GPER1 FOXM1 PPARA FCER1G LEF1 PPP4C PPARD KAT2B MAP2K7 ALOX15 ALB ITK RNASEL IL6ST TBX5 MMP12 KCNK2 PTN CYBB PLA2G2D TCF12 HELLS ITGB2 HSPB2 SAFB IL23A ANPEP NCF1 NFATC2 GH1 CHI3L1 DAB2IP ALOX12 ETV4 FOXP1 LOXL2 ARNT2 SPRY2 PPP2CA ITGAV MCF2 NRAS TNNI3 PEX5L ZIC1 KLF4 SEL1L RAPGEF3 NODAL PLCG1 IRF4 PTBP1 SERPINA1 GAL3ST1 PTPN3 NKX2-5 CDH1 UBE3A GNAI2 PON1 ZNF148 FLI1 SLA2 RTN4 IL13 CCND3 USP18 TP63 IRF8 EIF4EBP1 IFNA16 RIPK1 SOX2 SOX3 CXCR4 FADD CXCL16 NPY5R ZUP1 RELN TRIM63 ACAT1 LHX2 TLR9 SRC NR3C1 SCARA5 TNFSF11 DDIT3 SPTAN1 IL11 ETV1 HIF1A NPY1R DHCR24 IFNA4 CD2 TRPC3 IFNA2 DICER1 STK40 LYN RIGI CDKN1A HOXD10 BCL11B CD69 IFI16 SPHK1 PDE6B LIPG SKIL USF2 TFAP4 SIX5 EGR1 IL11RA FBXO42 SLC18A2 CTSG AHR GHR THBS1 ESR1 ECSIT PLK2 NCR3 CD3E LRP1 CR1L CASP8 PGR MET PTPRC REST HSD11B1 TGM2 ITGB1 FSHB SP110 TBR1 IFNE GPC3 BDKRB2 GSTP1 VTN SRSF3 SHH BTK ZNF106 HOXC6 MITF BRCA1 DNASE2 TCL1A ULBP1 VCP APP RET RARA VHL NCSTN FOXA3 MAPK14 HMGA1 LTB4R GHSR MTPN TRAP1 KDR TET3 HNRNPA2B1 CCL11 ADRA1A CIC RPS6KB1 ERBB4 ARF6 S100A9 ROCK1 PDE8A JAK1 EIF2AK2 IL33R ST8SIA1 TIMP3 CAV1 PTGES FANCC NPPB ELAVL1 MXD3 DRD2 CACTIN VEGFA ACHE PRMT5 BGN PAX3 BRMS1 PNPLA2 TFEB ZBP1 LMNA BIRC5 HDAC1 SAMSN1 USP37 NFKBIA TSC2 PTPN11 TFEC MARCHF3 TGFBR2 ARF1 TNK1 FOXO4 FES PARP1 OLIG2 CSF1 IRF3 SAFB2 C5 RALBP1 F2 CXCL10 IL17A IFNA14 EHF AREG BCKDK RGS10 TXK PRMT2 GNA15 SPRY1 KIT PPP3CA CYP19A1 FLT1 OLR1 JAK2 MAP2K2 NLRC5 IFNLR1 IFNL4 PPP1R13L VASP F2RL3 SYVN1 CD70 TFRC HPGDS IL2RG CGAS MMP2 NPY2R MKNK1 LAMA5 ABCA1 DMD MAPKAP1 ITGB5 SUMO3 GBP1 PSEN2 FGF10 LTA CCL5 ZEB1 PPARG CETP MYOD1 AMFR HAND2 FH HNRNPK GMFG IL1R1 EP300 IL1RN SRF NPM1 KRT17 LCAT CCL3 CPT1C SH3TC2 CLEC2A DNAAF6 ETV5 MSTN AEBP1 TLR3 ATF1 ADORA2A CD5L HPS1 FKBP4 MFSD2A HOXA3 ETS2 F3 CLU HLA-A FOLR1 ANXA7 APPL1 TMPO EBI3 GLIS2 DGCR8 EBF1 FBXW7 MEOX2 PPARGC1A IL27 B4GALNT1 ORM1 BAK1 C3 KRAS SPINT2 HSPA5 BCAP31 STING1 FOXC2 PTPN1 IL12B AMBP SLC16A1 TGFB3 SMURF2 CTR9 PIP5K1B H1-6 LDLR GALNS ARHGEF2 SERPINB7 TRAF3 TRAF1 MAP2K1 NRG1 XRCC6 ADA NGFR POMC MEF2D CBFA2T3 LEP SLC16A2 TAB1 CDC25B ZMPSTE24 ACVRL1 RPTOR IL2 NFKB1 GMNN PTPN6 PF4 MC3R ITGA4 CARD11 PRNP PIM3 HBEGF OGA SUMO2 FGF1 UCP1 MAGED1 GDF2 RNF139 ATP7B KIDINS220 GJA1 CYP1B1 ASCC1 NR3C2 CTSD VIPR1 MDM2 MAP3K1 SMARCA4 MYB HBB AIMP1 POSTN NKX2-3 LRPAP1 TIFA SIGLEC1 ID2 MTTP CBX1 IKBKB CD28 CST5 CCN1 ADAM17 C5AR1 ADIPOQ VIPAS39 AIM2 FGF8 DCX RTKN CDC42 NOD2 DNMT3B IL37 IRS1 DHX9 ACKR3 PTPRJ MEF2A KCNK9 OSM COMMD1 RASSF1 CBL IFNAR1 NCOR1 IRF1 DPP4 VIM IL12A CSF3R MDM4 IGF2 SOD1 F2RL1 MAP3K7 CSTB TBK1 REL SREBF2 HOXA9 IL10RA CCL21 IL18 CLDN2 NCOA2 NOSTRIN SKP2 GATA3 SOX8 NR1H3 P2RX7 SIGMAR1 CCKAR LGALS8 NOG NCOR2 HDAC4 DDB1 NELFB BCL10 NPPA ASCL2 WAS NR1D1 NEUROG3 SST ZFPM1 AIP TRIM38 ADAM10 WNT3A IL7 ZBTB7B TFAP2C MATK DDB2 RNF187 SNAI2 GNA14 PRKCZ THRB ZYX TAS1R3 DGKZ AHI1 SASH1 ACKR2 TAF4 GAS6 SOAT1 GNAQ CD163 CXCR2 GPS2 EPO IFNK SLC4A1 CREB1 C1QTNF6 SOX1 PARP14 NOX1 APCS LSP1 FN1 TRPV4 CFLAR CACNB4 MAPK9 ELK3 TGFA ATF3 AR UBE2I MAT2B FUT8 BCL6 ARNT CHRM1 SQSTM1 HCAR1 SERPINE2 RBM5 HDAC11 CPXM1 PLAU BCL3 ENPP2 NFKB2 SELP DOCK8 G6PC3 COLEC12 SIX3 PAPPA LAMC1 DYRK1B LGALS1 PPP1R15A FOSB EFNA3 IFNAR2 CALCA MMP8 NEK7 PTGS2 CDKN1B SCAP SMARCB1 SAMD4A TLR8 CFB STAT4 NFIX NRXN1 ATP8A2 DIAPH1 MCOLN2 PPT1 CD4 TLR4 NFAT5 CYBA FGF2 TNFRSF8 CNOT7 UBD RNF20 QKI KMT2A SMARCA2 TNC STAT3 TERF2IP PRKCQ CLEC11A HNF4A PER1 DCC SCD PPP1CC MSC TNF IFNA6 CCL2 HTR2C TBX21 PLK4 PAF1 SOCS3 TLR7 P4HB TET2 EPHB4 SARM1 CCN5 KEAP1 LIN28B MZF1 RC3H1 SRSF2 ZNF395 WNT5A ZXDC MMP1 CTBP1 ARSA KLF6 MAPK7 MOG ADCYAP1 TICAM2 KLF5 MIA NFATC4 ATN1 PITX3 MAP3K14 MYCN SCARA3 IRF2 ZMIZ2 BMP6 CLEC1B FASLG CSF2 WNT7A IFNA5 PIN1 ATP7A B4GALT6 APOA1 SH2B3 ADRB3 PRKCB PRL IFNA7 CLEC4E CCR2 PKP2 MIF CTCF PHF21A STAG2 NQO2 USF1 NOTCH3 GNB2 RBPJ GLI1 MKX SYK INHA EMD IL3 TAP1 MAPK8IP1 DIO3 OTX1 VGLL3 NR0B2 F2R NPY DYSF POU2F2 IFNW1 PIK3CA INSIG2 TSC22D3 DNAJB4 MVP MYLIP IL6 MMP9 PITX1 HOXB5 NAMPT SIM1 BTNL2 TREM1 CALR HRAS THRA CCN2 TBX2 RELA TLX3 CEBPB LCP2 EZH2 JUND EPAS1 FOS OSMR SP1 ICAM5 PRKCE SPRY4 GRIA2 CXCL2 PSMD14 BMP7 TRIM21 TICAM1 APOE TXN2 ADGRF5 SPTBN2 BAX IKBKG NTRK3 HMGB1 WWP2 APC PTH A2M RNF17 EIF4EBP2 POR S100A11 PTX3 TRAF2 TERT POU5F1 STAR PRKCI NAB2 BCL2L1 GLRX3 KITLG DKK1 SFRP5 IFNGR1 CTNNAL1 SERPINF1 CD200 SMARCD3 ELK4 ALOX5 GFI1 BIRC3 RARB HGF GSK3B NLRP3 CGA RUNX1T1 PAX7 ATXN7 CPE PES1 RXRB KLRB1 XDH PHIP SV2A COP1 ZEB2 ATF4 STAT5B JAG2 PML MTOR ABCA4 GSK3A MEFV NT5E KLF11 STK3 ICAM1 TRPC1 IAPP ANKH TRAF7 TNFSF13B SAV1 PSEN1 IFNG TRAF3IP2 MAFB SLC40A1 HTT MDK PDGFC BRD4 DTNBP1 HMOX1 NRG4 PPP1R1B ELK1 VCAN UBA7 SNCA CXXC4 TCF4 SERPINE1 DOCK2 HHEX IGF1 PRR7 PRKAA2 IL17F CXCL12 PTPN2 HMGA2 TRAT1 SETD2

Column: pnas.2021836118.sd04.xlsx-13_5_Het_miPias1_3_vs_miSafe-Upstream_Regulator
Genes (324): SNCA FANCL GLI3 MTOR NUP155 JAG1 FERD3L BLTP3A RBP7 GATA1 COLQ KCNE3 HTT POU4F2 DICER1 NEUROG1 NFIA GNA15 SAT1 PSEN1 KCNK9 SAG SLC6A2 GDF2 PML DNMT3B EOMES BMP15 GDNF KRAS PDLIM7 SREBF2 BSN DUOXA1 RASSF1 PPARGC1A HOXC9 OMP MBNL2 UBE3A ZSCAN21 ZFHX3 KDM8 CLDN7 CARF SLC13A1 TERT PHF21A SPRY1 NDP FANCE HDAC4 PAX2 TWIST1 ZBTB16 PRKAA1 IFITM3 HOXA10 VCL GUCA2B AR GLI1 DNAJA4 STK11 SYTL4 MAPT MED13 TP53 CREB1 HES1 NOG DLG1 GSX2 ADCYAP1 SST OGA PRDM5 GAS7 MBD3 PAX7 DKK2 NTRK2 DLX1 ITGB1 RUNX1 CETP CASS4 PPARG NNMT SIN3B NTSR1 SOD1 TENM1 ATP7B HIC1 PEX5L S100A1 KCNJ9 KMT2A KDM5B TBX1 ESRRA ATP2A2 ALYREF RTN4 SCAP COL18A1 ERBB2 FANCG BDNF FGF1 MEF2C TLX3 SYP MME INSIG1 NFATC4 SLC18A2 NRTN PPARD VCAN CCND1 REST FOXN4 BMP2 KDM1A HSD17B10 GHRL PPP2R5B NEUROG3 VDR FOXA2 LNX2 HNRNPA2B1 SHANK3 WNT5A HDAC5 EPS15 BRD2 DNAJC3 HNF1B PAX3 ASCL1 AFF1 OSM SBDS FNDC3B RXRG FN1 CBX5 RGS9BP TNF ROR1 DRD2 CTNNB1 USP37 B3GAT2 FMR1 TSC2 CYP19A1 INS INSIG2 GALNS B3GALT1 HDAC2 RARG PPIP5K1 LHX5 CPE AP3M2 NFYB ESR2 PTP4A1 POU2AF1 HES5 JUN SH3TC2 TOR1A PAIP2 RUNX3 FGF2 SOX4 CASZ1 NRF1 EPHB2 MECP2 NKX3-2 NR2E1 FEV SATB2 PAX6 TCF4 NR3C1 ZNF613 TNNC1 CTSG NFE2L2 PLN NLGN2 FANCC FOS CDKN2A SLC6A3 ADCY5 CLOCK SHOX2 DNMT3A STAT5A FEZF2 DLG4 SLC16A2 PLCB1 TNRC6B HDAC1 HLX HOXA5 RALBP1 OTUD3 PDLIM2 SRD5A1 NPAS4 ARSB FNDC5 RELN ID3 WNT3 APP TFCP2L1 SV2B PTH1R RAC2 TTN AVP JAKMIP1 PGR FOXA1 CC2D1B CNOT6L APC PRKAA2 TAS1R3 MAG RBFOX2 PDX1 SPRY2 MAPK8IP3 SP7 ATXN7 POU2F1 HCN1 PTH AGRN TUBB1 DGCR8 POU4F1 CDK5 SCX SMARCA4 TBR1 HMGA2 SIPA1L1 MBNL1 EAF1 MECOM TBX5 NR3C2 TRPV5 HNRNPU ESR1 GSTP1 TAF4 ATN1 AMELY ZNF687 WWTR1 GHR ASTN2 DIO2 GNAQ WNT3A ANXA7 LHX2 LRRC4 NEUROD1 RASGRP2 ADAM10 NR1H2 NEIL2 SP1 PDE8A FFAR3 RFX2 EEF2 MYT1 TGFB1 GRIN2A ALDH1A2 RBP4 RUNX2 ADORA2A PLAG1 DMD SREBF1 PTF1A MKNK1 CST5 GPX6 CAMK2A POU3F2 EXOC3L1 JPH2 DUSP5 BMP7 VWA8 ATP7A PPP1CA KCNAB1 WNT7A AHR PPP2R2A AGT NR6A1 KIF21A SLC6A4
